Paper: PMC10630023
Gene lists read by software from the paper's tables and supplementary files (Rummagene). Names were converted to human gene symbols, whatever the organism studied; row order is not kept.

Column: 9573863.f1.docx-2-Gene_name
Caption: Supplementary Tables: Supplementary Table S1: ITP patients information. Supplementary Table S2: data represented by Progenesis SameSpots software for nineteen differentially expressed protein spots (2-DE image analysis). Supplementary Table S3: the list of hubs and bottlenecks in networks, which is constructed based on HPRD for sixteen differentially expressed proteins. Supplementary Table S4: the enriched GO analysis of sixteen differentially expressed proteins based on significant p value. Supplementary Table S5: Gene Ontology enrichment based on biological process term for merged network nodes based on significant p value. Supplementary Table S6: Gene Ontology enrichment based on cellular component term for merged network nodes based on significant p value. Supplementary Table S7: Gene Ontology enrichment based on molecular function term for merged network nodes based on significant p value. Supplementary Table S8: the enriched GO analysis of the most important module of the PPI network based on significant p value  Click here for additional data file
Genes (10): APOA1 APOB CALR FBXO5 FGB FGG GC KRT1 TF TUBB3

Column: BMRI2023-9573863.nxml--Gene_name
Caption: analysis were selected as hub-bottlenecks for the integrated network (TRFE, APOA1, VTDB, and HP) (**Table 2**)  The list of hubs and bottlenecks and hub-bottlenecks of merged networkAPOA1TFGCHPFGGFGBFGAAPOBCDC20FBXO5NUP107SEH1LTUBB3KRT1ARHGEF7
Genes (15): APOA1 APOB ARHGEF7 CDC20 FBXO5 FGA FGB FGG GC HP KRT1 NUP107 SEH1L TF TUBB3
